Paper: PMC7109149
Source: Rummagene, which extracts columns of genes from supplementary tables. Genes are given as human symbols even where the study used another organism, and not in the table's order.

Column: 41598_2020_Article_62662.nxml--Function
Caption: genes studied were developed for this study. Primers were designed with Primer 331 and Primer-BLAST3**2**  Details of the genetic variants analyses, primer sequences and restriction enzymes usedTransportersABCC4ABCC1rs212091rs129081rs3743527ABCB1ABCC5SLC22A16rs9487402RALBP1Drugs metabolizersALDH5A1CBR1CYP1A2CYP2E1CYP1B1NOS3SULT4A1UGT2B15UGT2B4DPYDrs291593GSTM3Dna Repairrs3212986ERCC4rs2276466rs4781563Nuclear receptorsPGRrs561610rs11224560
Genes (19): ERCC4, GSTM3, ABCC4, UGT2B15, ABCB1, DPYD, UGT2B4, CYP1B1, NOS3, CBR1, RALBP1, PGR, ABCC1, ALDH5A1, SULT4A1, ABCC5, CYP1A2, SLC22A16, CYP2E1
